Source: Rummagene, which extracts columns of genes from supplementary tables. Genes are given as human symbols even where the study used another organism, and not in the table's order.

Genes (190): MXRA8, PPL, COL14A1, FBLN2, PRSS27, RARRES2, COL1A1, TIMP3, COL17A1, APOD, GJB2, CRISPLD2, TM4SF1, RGS3, CD24, NFATC4, CLU, SOD3, COL4A2, CXCL12, KRT80, DMKN, RGS5, PLPP3, DSG1, EVPL, KRT4, MT1X, KRT13, TACSTD2, KRT1, IGFBP2, CRCT1, LGALS1, COL4A1, FBN1, PDGFRA, KRT3, FBLN1, SPRR3, LAMB3, TGM3, SOD2, NR4A1, DST, DSC2, SLURP2, HTRA1, CLIC3, COL6A1, IGFBP4, NR4A2, SCEL, JCHAIN, EGR1, LAD1, KRT76, LUM, IGFBP3, FMOD, TMPRSS11B, PTGDS, TAGLN, CRNN, IFITM3, CCN2, KRT78, SPRR2F, SPRR1B, CRTAC1, KRT10, SPNS2, LAMA4, H1-5, SERPING1, SPARC, IVL, COL6A3, KLK10, COL5A1, SOCS3, COL3A1, THBS2, MT2A, MAL, KRTDAP, CLDN5, LCN2, CTNNBIP1, CTSK, NCCRP1, SELE, MMP2, GJB6, DCN, GPX3, RHCG, VCAN, CALML5, SAT1, CLDN4, AQP1, ATF3, CNFN, MFAP4, CD74, KLK12, SFRP4, AEBP1, OGN, CDSN, FOSB, SPARCL1, CXCL14, KLK13, VIM, RPTN, TNS4, DKK3, FGFR1, CCN1, TPM1, S100A4, PCOLCE, C1R, GLTP, SPINK7, RASD1, IFITM2, COL5A2, HSPG2, THY1, POSTN, PI3, S100A14, SLURP1, SPRR2D, LCE3D, ODAPH, LCE3E, CFH, KLK5, MYL9, SBSN, IGFBP5, COL6A2, HSPB8, SLIT3, SLPI, HOPX, C11orf96, FSTL1, OLFML2B, IL36G, KRT24, LYPD5, SERPINB13, FDCSP, KLK6, ASPN, GLUL, COL1A2, SPRR2G, KLK7, ALOX12B, COL12A1, POF1B, PRRX1, A2M, IGFBP7, KCTD12, PDGFRB, S100A7, PPIF, S100A2, TMPRSS11D, TIMP2, LRRC15, PHLDA1, C1S, CFD, IL36RN, FN1, ACTA2, TGM1, SERPINF1, ALDH3A1, SPINK5, BGN, KRT15
Column: elife-81525-fig2-data1.xlsx-B1_-_cluster_1-Unnamed_0
Caption: molecular perspective (Figure 1C–E, Figure 1—figure supplements 1 and 2, Figure 1—source data 1, **Figure 2—source data 1**)  Top spatially variable features in disease (referent to Figure 2)

Genes (187): CD74, SERPINB13, NR4A1, S100A7, IFITM2, TAGLN, FBLN1, COL6A3, LAMA4, SLPI, SPARCL1, HTRA1, CCN1, LUM, COL14A1, C1R, SPINK5, SFRP4, PRRX1, CRISPLD2, OLFML2B, KRT78, LCE3E, RGS3, SELE, SERPING1, LAMB3, TIMP2, IVL, KRT3, PPIF, SPARC, CXCL12, CTSK, CD24, VIM, SPRR2G, HSPB8, SLURP2, FOSB, CLDN5, KRT10, PTGDS, TNS4, CALML5, SERPINF1, KCTD12, KRT4, COL6A1, SPRR1B, SPRR2D, SOD3, KRT80, S100A2, SOCS3, IL36G, COL12A1, COL1A1, COL3A1, RASD1, SPRR2F, KLK13, CFD, KRT76, GLTP, CTNNBIP1, SOD2, POF1B, ACTA2, HOPX, COL17A1, MT1X, FSTL1, IGFBP4, EPPK1, KRT15, MMP2, LCE3D, KRT13, CCN2, APOD, SPRR3, PHLDA1, TM4SF1, PI3, SPINK7, SCEL, MAL, TMPRSS11D, SBSN, TGM1, FBLN2, RPTN, NR4A2, VCAN, TIMP3, TMPRSS11E, RHCG, KLK7, COL6A2, GLUL, IGFBP3, DMKN, CLU, IGFBP5, LRRC15, THY1, PPL, KLK10, ALOX12B, IFITM3, SLIT3, HSPG2, PCOLCE, H1-5, CRNN, PDGFRA, IGFBP7, FDCSP, THBS2, OGN, CXCL14, FGFR1, COL4A2, GJB6, BGN, MFAP4, CLDN4, LCN2, RGS5, LAD1, KLK12, COL1A2, DST, ASPN, KRTDAP, MT2A, PDGFRB, TPM1, EVPL, S100A4, PLPP3, AQP1, GJB2, COL5A1, POSTN, FBN1, CFH, MYL9, IGFBP2, JCHAIN, LYPD5, ODAPH, CRTAC1, A2M, ALDH3A1, RARRES2, DKK3, NCCRP1, SLURP1, TACSTD2, DSG1, LGALS1, TMPRSS11B, CNFN, PRSS27, FN1, C1S, NFATC4, KLK6, SPNS2, FMOD, S100A14, KLK5, AEBP1, CRCT1, IL36RN, COL5A2, DCN, COL4A1, GPX3, MXRA8, KRT1, ATF3, C11orf96, CLIC3, CDSN
Column: elife-81525-fig2-data1.xlsx-B1_-_cluster_2-Unnamed_0
Caption: molecular perspective (Figure 1C–E, Figure 1—figure supplements 1 and 2, Figure 1—source data 1, **Figure 2—source data 1**)  Top spatially variable features in disease (referent to Figure 2)

Genes (187): RPTN, KRT3, DSG1, COL6A3, PPIF, DMKN, CDSN, APOD, SELE, KRT1, SLIT3, IGFBP2, CFH, OLFML2B, NFATC4, FMOD, SPARC, ASPN, CRNN, LGALS1, KRT24, KLK6, KRT80, HTRA1, TNS4, GLTP, IGFBP7, RGS3, SLURP2, LCE3D, NCCRP1, SLPI, TMPRSS11E, KRTDAP, KRT78, MFAP4, CLIC3, CXCL12, CLU, SPINK7, KRT10, HOPX, MXRA8, THBS2, CTNNBIP1, FN1, TACSTD2, POSTN, COL5A2, LAD1, CRTAC1, COL4A2, SFRP4, SCEL, MAL, KLK10, FBLN2, KRT13, GLUL, CD24, RGS5, THY1, PRRX1, EPPK1, SERPINB13, TMPRSS11D, ALOX12B, CTSK, FOSB, S100A2, TIMP2, RHCG, ATF3, COL14A1, H1-5, EVPL, S100A4, COL3A1, MYL9, HSPG2, BGN, CNFN, POF1B, KCTD12, LYPD5, CD74, SPARCL1, MT1X, IL36G, EGR1, FBN1, TGM1, FGFR1, JCHAIN, S100A7, NR4A2, CALML5, COL12A1, GJB6, SOD2, COL4A1, PDGFRA, CRCT1, CLDN4, SPRR3, PI3, SPINK5, C1R, NR4A1, IFITM3, CCN1, COL17A1, RASD1, TGM3, SPNS2, GPX3, ALDH3A1, CXCL14, SAT1, MMP2, ACTA2, SOCS3, SLURP1, IFITM2, VCAN, MT2A, TPM1, PRSS27, SERPINF1, SPRR2D, PLPP3, SOD3, LCE3E, AQP1, CRISPLD2, C1S, SERPING1, DKK3, SPRR2F, PHLDA1, RARRES2, COL6A2, IGFBP4, VIM, CFD, LUM, LCN2, CCN2, LRRC15, PDGFRB, OGN, PTGDS, TAGLN, KRT76, LAMA4, COL5A1, KRT4, ODAPH, DST, KLK7, PCOLCE, IGFBP5, TM4SF1, COL6A1, HSPB8, IVL, TIMP3, TMPRSS11B, COL1A2, C11orf96, FDCSP, KLK5, FSTL1, LAMB3, DSC2, AEBP1, SPRR1B, FBLN1, A2M, GJB2, DCN, COL1A1, CLDN5, KRT15, SPRR2G, S100A14, SBSN
Column: elife-81525-fig2-data1.xlsx-B1_-_cluster_3-Unnamed_0
Caption: molecular perspective (Figure 1C–E, Figure 1—figure supplements 1 and 2, Figure 1—source data 1, **Figure 2—source data 1**)  Top spatially variable features in disease (referent to Figure 2)

Genes (186): NR4A1, TAGLN, GLUL, MXRA8, HOPX, S100A7, CCN1, KLK5, JCHAIN, SPINK7, IGFBP4, C1R, SBSN, IFITM2, CRNN, FN1, THY1, GLTP, KRT80, THBS2, SPRR1B, PPIF, FBN1, TM4SF1, APOD, PTGDS, KRT10, MT2A, CLDN5, SOCS3, KCTD12, COL6A3, COL1A1, SAT1, CCN2, EGR1, PPL, PDGFRA, KRT4, ATF3, SPNS2, SLIT3, TMPRSS11E, LGALS1, TNS4, MYL9, COL3A1, HSPB8, LAD1, PLPP3, KRT1, SERPINB13, CALML5, MAL, COL5A1, DMKN, PHLDA1, LYPD5, EVPL, COL1A2, COL17A1, TMPRSS11B, DKK3, SPRR2F, TPM1, RHCG, MFAP4, KLK6, FGFR1, CXCL12, DSC2, MT1X, CDSN, VIM, GJB2, ACTA2, SOD2, BGN, GPX3, SERPINF1, CRISPLD2, IGFBP7, KLK13, LRRC15, CFH, IFITM3, S100A4, PDGFRB, SPARCL1, FBLN1, SPRR3, IGFBP5, LUM, COL14A1, HSPG2, CXCL14, MMP2, PI3, NCCRP1, OGN, FMOD, KLK7, IL36G, KRT15, SPINK5, SFRP4, SLURP1, TGM1, C1S, RASD1, COL12A1, CNFN, RGS5, OLFML2B, CLDN4, A2M, TGM3, RGS3, RARRES2, PCOLCE, COL6A2, KRT13, LAMA4, KRT78, SCEL, COL4A1, DST, CLU, KRT24, DSG1, KLK10, CFD, PRSS27, FDCSP, NR4A2, C11orf96, EPPK1, FOSB, CRCT1, ALOX12B, SERPING1, SLURP2, IGFBP3, H1-5, CRTAC1, COL5A2, IL36RN, LCE3D, FBLN2, TACSTD2, POF1B, RPTN, LCE3E, ODAPH, DCN, CD74, KLK12, AEBP1, TIMP2, ASPN, SPRR2G, SOD3, ALDH3A1, COL6A1, SELE, LCN2, FSTL1, CTNNBIP1, HTRA1, COL4A2, CD24, SPRR2D, AQP1, POSTN, IGFBP2, SPARC, PRRX1, TIMP3, GJB6, CTSK, CLIC3, VCAN, NFATC4, S100A14, S100A2, TMPRSS11D
Column: elife-81525-fig2-data1.xlsx-B1_-_cluster_4-Unnamed_0
Caption: molecular perspective (Figure 1C–E, Figure 1—figure supplements 1 and 2, Figure 1—source data 1, **Figure 2—source data 1**)  Top spatially variable features in disease (referent to Figure 2)

Genes (188): IVL, S100A7, IL36RN, KLK12, SLURP2, LAMB3, PDGFRB, PRRX1, COL6A1, MMP2, KRT3, MAL, IGFBP5, DMKN, AEBP1, PPL, CRTAC1, MXRA8, MT2A, FSTL1, TAGLN, IGFBP2, RARRES2, KRT78, C11orf96, CNFN, S100A4, ATF3, IGFBP7, KRT24, KRT1, MT1X, FBLN1, TMPRSS11E, GJB6, COL4A1, DKK3, PCOLCE, THBS2, SAT1, LGALS1, PI3, COL17A1, LCE3D, PLPP3, CCN1, ACTA2, H1-5, TMPRSS11D, CLU, RGS5, LAD1, FBLN2, CRCT1, NCCRP1, IL36G, CD24, EGR1, LYPD5, GJB2, GLUL, VCAN, KRT76, APOD, S100A14, SLIT3, RASD1, KRTDAP, SOCS3, TIMP2, FGFR1, THY1, CALML5, NFATC4, TGM3, RHCG, SPRR3, RGS3, HOPX, CRNN, SPARC, TM4SF1, TPM1, FOSB, JCHAIN, DSC2, S100A2, LUM, HSPG2, ALOX12B, LCN2, COL1A1, DSG1, SFRP4, SPNS2, COL5A2, KLK10, HTRA1, PDGFRA, CFH, POF1B, COL14A1, EPPK1, GPX3, SERPING1, SLPI, OLFML2B, COL4A2, DST, SPINK5, COL6A3, LRRC15, CRISPLD2, NR4A1, SLURP1, COL3A1, FDCSP, FMOD, SPRR2D, TGM1, KRT80, NR4A2, KLK6, IGFBP3, KRT13, CLDN4, HSPB8, CLDN5, A2M, PPIF, CXCL12, KCTD12, PTGDS, SERPINB13, ALDH3A1, CCN2, GLTP, CXCL14, C1R, MYL9, POSTN, CTSK, TACSTD2, AQP1, TMPRSS11B, FBN1, SBSN, SPINK7, CLIC3, COL12A1, BGN, SOD3, MFAP4, KRT4, OGN, CFD, COL5A1, SPRR2F, LAMA4, KRT10, SELE, SERPINF1, TIMP3, RPTN, KLK5, C1S, FN1, PHLDA1, VIM, PRSS27, ODAPH, COL6A2, KLK7, SPRR2G, CD74, IGFBP4, ASPN, SPARCL1, KRT15, SOD2, TNS4, SPRR1B, DCN, COL1A2, SCEL, LCE3E, KLK13, CDSN
Column: elife-81525-fig2-data1.xlsx-B1_-_cluster_5-Unnamed_0
Caption: molecular perspective (Figure 1C–E, Figure 1—figure supplements 1 and 2, Figure 1—source data 1, **Figure 2—source data 1**)  Top spatially variable features in disease (referent to Figure 2)

Genes (156): PRSS27, RASD1, KLK13, S100A14, PRRX1, IGFBP5, FBN1, TGM1, CRNN, SCEL, KRT24, CALML5, SPRR2D, SOCS3, TMPRSS11D, SPARCL1, KRTDAP, MAL, LCE3E, RPTN, VIM, GLUL, NR4A1, IGFBP3, KLK5, PI3, PPL, CFD, GPX3, CLU, PHLDA1, THBS2, HSPB8, SLIT3, EGR1, CXCL12, SPRR2G, ACTA2, OGN, IGFBP2, CLDN4, TGM3, CCN1, SOD2, SFRP4, EVPL, ODAPH, SLURP1, GJB6, KLK6, CCN2, HSPG2, ALOX12B, LRRC15, CRCT1, IL36RN, KRT78, FOSB, FGFR1, DMKN, SOD3, COL6A3, NR4A2, S100A7, IL36G, KRT76, DKK3, KRT80, SERPINF1, VCAN, CLDN5, LCN2, COL17A1, CXCL14, ALDH3A1, LAD1, TMPRSS11B, SBSN, SLPI, TMPRSS11E, CD24, KCTD12, CRISPLD2, CLIC3, FDCSP, FBLN2, C11orf96, SPRR1B, COL3A1, MYL9, LUM, GJB2, KRT3, IFITM2, SERPINB13, COL6A1, COL12A1, POSTN, KLK12, RGS3, IVL, SPINK5, PPIF, KRT15, MXRA8, MMP2, CD74, DSG1, LCE3D, A2M, POF1B, RARRES2, H1-5, C1S, AEBP1, KLK10, BGN, DST, CDSN, CTNNBIP1, THY1, SLURP2, CNFN, SPINK7, NCCRP1, CRTAC1, SPRR3, EPPK1, RHCG, PDGFRB, DSC2, ASPN, LAMB3, ATF3, SPRR2F, TAGLN, HOPX, COL4A2, MT2A, SPNS2, SELE, GLTP, PLPP3, LAMA4, LYPD5, IFITM3, KRT10, KLK7, S100A2, IGFBP4, PTGDS, COL4A1, KRT1, JCHAIN, APOD, SERPING1
Column: elife-81525-fig2-data1.xlsx-B1_-_cluster_6-Unnamed_0
Caption: molecular perspective (Figure 1C–E, Figure 1—figure supplements 1 and 2, Figure 1—source data 1, **Figure 2—source data 1**)  Top spatially variable features in disease (referent to Figure 2)

Genes (170): GJB2, FBLN1, DMKN, SFRP4, KRT80, COL6A1, DKK3, GLTP, EPPK1, POF1B, OLFML2B, SPNS2, KLK7, SPRR1B, RPTN, SAT1, COL4A1, DSG1, CLDN4, SOD2, DSC2, PRSS27, EVPL, SPRR2D, S100A14, RARRES2, CLIC3, IGFBP5, ALOX12B, COL3A1, KRT4, TM4SF1, SLURP2, MXRA8, C1R, NCCRP1, KLK5, CRNN, FN1, TIMP3, IGFBP4, EGR1, CTSK, COL1A1, SBSN, CLU, COL14A1, CLDN5, SPINK5, SERPINB13, CDSN, SELE, IL36G, MT2A, CFD, RHCG, LCE3E, TPM1, KRT76, LAD1, S100A7, CD24, HOPX, SLPI, TMPRSS11B, COL5A1, COL6A2, S100A2, SERPING1, KRT1, SPARCL1, CFH, ASPN, THY1, SOCS3, FDCSP, KRT10, JCHAIN, FMOD, CRISPLD2, PPL, CNFN, LCE3D, CD74, VIM, APOD, A2M, ALDH3A1, LYPD5, SLIT3, ODAPH, KLK13, CRCT1, ACTA2, CXCL14, C11orf96, NR4A2, KRT78, H1-5, S100A4, HSPB8, SERPINF1, PTGDS, COL5A2, KCTD12, TGM1, TACSTD2, SPRR2G, GPX3, COL4A2, KRT13, OGN, CTNNBIP1, TMPRSS11D, PDGFRA, FBN1, AEBP1, RGS3, IL36RN, THBS2, FSTL1, LRRC15, GJB6, KRT3, KLK6, PHLDA1, KRTDAP, MFAP4, CXCL12, CRTAC1, AQP1, ATF3, COL1A2, LAMB3, MAL, KLK12, FBLN2, GLUL, PLPP3, TIMP2, SPRR2F, SCEL, FOSB, SOD3, KLK10, IVL, COL17A1, C1S, CCN1, PI3, SPINK7, IGFBP3, SLURP1, LCN2, MYL9, POSTN, LUM, TAGLN, SPRR3, PPIF, PRRX1, PCOLCE, CALML5, TNS4, IFITM3, KRT24, RGS5, TGM3, DCN, TMPRSS11E
Column: elife-81525-fig2-data1.xlsx-B1_-_cluster_7-Unnamed_0
Caption: molecular perspective (Figure 1C–E, Figure 1—figure supplements 1 and 2, Figure 1—source data 1, **Figure 2—source data 1**)  Top spatially variable features in disease (referent to Figure 2)

Genes (186): C1S, TMPRSS11B, PRRX1, HTRA1, FDCSP, DCN, ATF3, THBS2, A2M, FOSB, CLU, H1-5, COL1A1, PDGFRB, PPIF, PHLDA1, RGS5, SOCS3, COL14A1, CFD, KRT13, PPL, DST, S100A7, VCAN, KRT24, KLK7, TGM1, SFRP4, SELE, FSTL1, GPX3, DSC2, CD74, C1R, SPRR2G, TAGLN, NCCRP1, COL3A1, SBSN, SPRR3, LAMA4, HSPB8, CLIC3, GJB2, LCN2, OLFML2B, PLPP3, CRNN, KRT80, LCE3E, KLK6, LAMB3, NFATC4, TGM3, SOD3, SPRR2D, GLTP, IFITM3, SLURP1, LRRC15, RGS3, KLK10, IL36RN, PTGDS, LYPD5, THY1, SPNS2, FGFR1, SERPINF1, CXCL14, AEBP1, SPRR2F, SPRR1B, KRT1, CLDN5, LGALS1, RPTN, IGFBP3, LAD1, DMKN, ALOX12B, AQP1, COL12A1, FMOD, COL6A2, KCTD12, MMP2, S100A14, SPARC, FBLN1, VIM, KLK5, COL6A3, MYL9, MFAP4, COL4A1, SERPINB13, EPPK1, SPARCL1, JCHAIN, CCN1, COL1A2, MT2A, CTSK, KRT78, KRT3, CD24, TIMP3, GLUL, CDSN, NR4A1, SCEL, BGN, C11orf96, PRSS27, CLDN4, CRCT1, COL5A2, FBLN2, CALML5, S100A4, CRISPLD2, CXCL12, KRT10, KRTDAP, TPM1, COL17A1, IVL, KLK13, TM4SF1, POF1B, EGR1, CNFN, RARRES2, SAT1, TACSTD2, IGFBP5, SERPING1, HSPG2, S100A2, ODAPH, MT1X, ACTA2, SPINK7, KLK12, FN1, CTNNBIP1, COL6A1, TIMP2, SLIT3, KRT4, RASD1, IGFBP4, APOD, SPINK5, COL4A2, DKK3, CCN2, PI3, POSTN, PDGFRA, TNS4, KRT76, IL36G, IFITM2, FBN1, SLURP2, HOPX, IGFBP7, PCOLCE, ASPN, COL5A1, CRTAC1, OGN, MXRA8, CFH, LCE3D, RHCG, DSG1, LUM, GJB6, TMPRSS11E, SOD2, MAL, TMPRSS11D
Column: elife-81525-fig2-data1.xlsx-B1_-_cluster_8-Unnamed_0
Caption: molecular perspective (Figure 1C–E, Figure 1—figure supplements 1 and 2, Figure 1—source data 1, **Figure 2—source data 1**)  Top spatially variable features in disease (referent to Figure 2)

Genes (188): C11orf96, SPRR2D, CTNNBIP1, PRSS27, IL36G, POF1B, TGM3, COL5A2, C1S, LAD1, FN1, KRT4, S100A7, GJB2, KRT15, TPM1, KRT78, LCE3E, PLPP3, KLK5, SPRR2G, MT1X, IFITM2, FGFR1, FBLN1, HOPX, SPRR1B, RGS5, ODAPH, COL1A1, C1R, MMP2, HSPG2, S100A14, SFRP4, VCAN, SERPINB13, TIMP3, LYPD5, S100A4, LAMA4, KRT76, KRT10, TMPRSS11B, TIMP2, COL6A2, SPINK7, KLK6, SCEL, KLK12, KRT80, KRT1, APOD, CRNN, DKK3, PDGFRA, CCN1, TACSTD2, COL17A1, IVL, SELE, PCOLCE, CXCL14, BGN, IGFBP4, CD24, S100A2, CNFN, SPRR3, PHLDA1, TMPRSS11D, FDCSP, ACTA2, TGM1, TM4SF1, POSTN, CRTAC1, CCN2, TMPRSS11E, LAMB3, A2M, CRCT1, FMOD, FBLN2, ATF3, CFH, CTSK, PTGDS, SLURP2, LGALS1, AQP1, EGR1, OLFML2B, THBS2, KLK13, SOD2, H1-5, PPIF, NR4A2, SERPINF1, COL14A1, FBN1, PDGFRB, MAL, KRT13, CRISPLD2, CXCL12, HSPB8, GLUL, SOD3, COL3A1, DSC2, IGFBP2, PPL, CLU, COL1A2, CLIC3, ALDH3A1, PI3, IGFBP7, RGS3, OGN, JCHAIN, SBSN, RPTN, NCCRP1, DSG1, IGFBP5, SAT1, CDSN, KLK7, FSTL1, VIM, KRT3, COL4A2, LCN2, COL5A1, KCTD12, PRRX1, GPX3, COL6A1, CALML5, SPINK5, IL36RN, GJB6, COL12A1, LRRC15, KLK10, TNS4, KRTDAP, SLIT3, SPARCL1, RARRES2, IFITM3, DCN, IGFBP3, COL4A1, AEBP1, ALOX12B, COL6A3, SPRR2F, KRT24, NR4A1, NFATC4, MFAP4, EVPL, GLTP, LUM, THY1, FOSB, CLDN5, SPARC, RHCG, SOCS3, SPNS2, SLURP1, SLPI, LCE3D, HTRA1, DMKN, ASPN, DST, CLDN4, CD74, RASD1, SERPING1, EPPK1, MXRA8
Column: elife-81525-fig2-data1.xlsx-B1_-_cluster_9-Unnamed_0
Caption: molecular perspective (Figure 1C–E, Figure 1—figure supplements 1 and 2, Figure 1—source data 1, **Figure 2—source data 1**)  Top spatially variable features in disease (referent to Figure 2)

Genes (181): FBN1, NCCRP1, IGFBP5, C1R, THBS2, POF1B, CDSN, HTRA1, KCTD12, GJB6, CLIC3, COL4A2, COL6A2, TIMP2, IFITM2, MAL, DCN, CRCT1, HOPX, CTNNBIP1, LCE3E, LAD1, SPRR2G, TIMP3, SLIT3, APOD, A2M, CD74, IGFBP3, LGALS1, S100A4, FDCSP, DMKN, RPTN, LCE3D, COL1A2, CALML5, KLK10, CRISPLD2, ACTA2, FBLN1, KRT78, C1S, TMPRSS11B, IGFBP7, CFD, TACSTD2, PRSS27, KRTDAP, PDGFRA, CLDN5, S100A2, LRRC15, TPM1, IFITM3, LAMB3, SERPINF1, S100A14, GLUL, FOSB, RHCG, SCEL, ODAPH, CXCL12, KRT13, CD24, S100A7, SPINK7, PPIF, SPNS2, IGFBP2, KRT76, TNS4, LUM, SELE, SBSN, RGS3, KRT1, SOD2, PTGDS, KRT10, COL6A1, CCN2, SLURP2, KRT80, DKK3, PPL, EGR1, TGM1, LAMA4, TAGLN, PCOLCE, C11orf96, POSTN, THY1, COL17A1, GPX3, HSPG2, FBLN2, CCN1, OGN, SOCS3, SPRR2F, PRRX1, AEBP1, JCHAIN, SERPING1, SAT1, SPRR1B, IVL, CRNN, KLK6, DSG1, MT1X, EVPL, CRTAC1, VIM, ASPN, FSTL1, AQP1, COL12A1, CLDN4, TMPRSS11D, IGFBP4, HSPB8, LCN2, PI3, KRT24, RARRES2, MYL9, COL14A1, KLK5, RASD1, KLK13, TMPRSS11E, CNFN, RGS5, SLPI, COL6A3, CXCL14, H1-5, TGM3, SLURP1, LYPD5, KRT15, SPRR3, GJB2, COL1A1, PDGFRB, NR4A1, ALOX12B, KLK7, CLU, CFH, PLPP3, KRT3, SOD3, TM4SF1, ALDH3A1, COL4A1, SPARCL1, IL36RN, NFATC4, MFAP4, DSC2, IL36G, MT2A, GLTP, VCAN, SFRP4, EPPK1, SPRR2D, KRT4, SPINK5, DST, FMOD, MMP2, KLK12, BGN, SERPINB13, FN1
Column: elife-81525-fig2-data1.xlsx-B1_-_cluster_10-Unnamed_0
Caption: molecular perspective (Figure 1C–E, Figure 1—figure supplements 1 and 2, Figure 1—source data 1, **Figure 2—source data 1**)  Top spatially variable features in disease (referent to Figure 2)

Paper: PMC9897724 (part 4 of 4)
